Source: Rummagene, which extracts columns of genes from supplementary tables. Genes are given as human symbols even where the study used another organism, and not in the table's order.

Genes (334): AAAS ABRAXAS2 ACTR8 ADNP AGO3 AGO4 AGTPBP1 AHNAK AMOT AMPD2 ANAPC5 ANKHD1 ANKRD17 APBB1 ARAF ARFGAP1 ASH2L ATP6V0D1 ATXN2 ATXN2L BAP1 BARD1 BCAS2 BCLAF1 BCR BLM C1QBP CANX CBX4 CCAR2 CCNT1 CDV3 CELF1 CEP55 CHD1L CHERP CIP2A CLPX CMTR1 CNOT1 CNOT11 CNOT2 CNOT3 CNOT9 COG1 CPSF1 CPSF4 CSTF1 CTU2 CYFIP1 DCLRE1A DDOST DDX1 DDX23 DDX42 DDX46 DDX6 DEPDC7 DHX38 DIAPH3 DIS3L DMAP1 DVL2 EFTUD2 EIF3A EIF3B EIF4E2 ELP1 EMSY EPS15L1 ERCC6L ESS2 EXOSC10 EXOSC2 FAM193A FAM50A FAM50B FLAD1 FUBP3 FXR2 G3BP1 G3BP2 GATAD1 GEMIN5 GFM1 GIGYF2 GIT2 GTF2I GTF3C5 HAT1 HAUS3 HAUS6 HAUS8 HCFC1 HDAC3 HDLBP HECTD1 HIRA HLTF HNRNPUL1 IARS2 IFIT5 IGF2BP3 IK INCENP INO80 INTS13 IPO11 IPO8 KANK1 KANSL3 KDM5A KIF11 KIF22 KIF23 KLHL13 KLHL9 KMT2A KRT7 L3MBTL2 LARP4 LAS1L LIN54 LLPH LRCH1 LRCH3 LRRC14 MAGED2 MAP3K7 MB21D2 MCM2 MCMBP MED17 MED23 MELK MGA MIS18A MMS19 MPP1 MRE11 MRGBP MRPS11 MRPS12 MRPS27 MYH9 NCAPG NDUFA13 NDUFA9 NEK9 NFRKB NMD3 NOSIP NSF NUCLEOLIN NUDT21 NUDT5 NUFIP2 NUP107 NUP133 NUP153 NUP188 NUP205 NUP214 NUP50 NUP54 NUP58 NUP62 NUP85 NUP88 NUP98 NXF1 NXT1 OGT OIP5 ORC3 OSBPL10 OSBPL11 PABPC1 PABPC4 PAN3 PAPOLA PAPOLB PAPOLG PBRM1 PCCA PCCB PDHB PEX14 PHF12 PHF20L1 PIK3R4 PKN1 PLK1 POLR2B POLR3C POLR3F POM121 POM121C PPIL2 PPP1R10 PPP1R12A PPP1R13B PRKAA1 PRKAA2 PRMT1 PRPF6 PRR11 PRRC1 PRRC2A PRRC2B PSME3 PSPC1 PUM1 RADX RAF1 RANBP2 RANGAP1 RAVER2 RBM17 RBM22 RBM26 RBM27 REPS1 RHEB RING1 RNF2 RPA2 RPA3 RPL7L1 RPLP2 RPP30 RPP38 RRM2 RUFY1 RUVBL1 RUVBL2 SACK1H SAP30 SASS6 SBNO1 SCYL2 SEC23A SEC23B SEC23IP SEC24A SEC24B SEPTIN11 SF1 SF3A3 SF3B1 SF3B2 SF3B3 SF3B6 SKA3 SMARCAD1 SMARCB1 SMARCC2 SNCA SNRNP200 SNW1 SNX6 SRP54 STAU1 STEEP1 STIM1 STK3 STK4 STOML2 STRBP STXBP3 SUGP2 SUMO1 SUPT16H SYAP1 SYMPK SYNCRIP SYNRG SYTL4 TAF15 TAF8 TAF9B TANK TBK1 TFB1M TFG TFIP11 THAP11 THRAP3 TK1 TLK1 TLK2 TMCO1 TNRC6A TOP2A TOP2B TOP3B TP53BP2 TRIM33 TRMT112 TSLIG3A TSTD2 TTC4 TTK TUBGCP2 TXLNG UBAP2 UBAP2L UBE2S UCHL5 UFD1 UFL1 USP10 UTP14A UTP14C VBP1 WASHC5 WDHD1 WDR82 XAB2 XRN1 YEATS4 YTHDF1 YTHDF3 ZBTB10 ZC3H11A ZC3H14 ZCCHC3 ZNF281 ZNF337 ZNF598 ZNG1A ZNG1B ZNG1E ZNG1F
Column: elife-91269-supp1.xlsx-Sheet1-Unnamed_2

Genes (269): ACBD7 ACTB AGFG1 AHCY AIMP1 ALDOA ANKHD1 ANKRD17 ANXA1 ARID1A ARID1B ASH2L ASIC5 ASXL1 ATN1 ATP8A1 ATXN2 ATXN2L B4GALNT2 BACC1 BAP1 BCLAF1 BPTF C15orf40 C1QBP CAPRIN1 CARM1 CBX3 CCAR1 CCNK CCT4 CCT8 CDK12 CFL1 CIC CIRBP CNBP CSDE1 CSNK2A2 CSNK2B DDX1 DDX17 DDX21 DDX41 DDX6 DIDO1 DMAP1 DNAJA1 DNAJA2 DNAJC8 EEF1A1 EEF1B2 EEF2 EIF3G EIF3I EIF3J ELAVL1 EMSY ENO1 ENO3 EPRS1 ERP29 EWSR1 FHL2 FUBP1 FUS G3BP1 GAPDH GSTP1 GYG1 H1-2 H1-3 H1-4 H1-5 HCFC1 HDAC1 HIVEP1 HMGB1 HNRNPA0 HNRNPA1 HNRNPA2B1 HNRNPA3 HNRNPAB HNRNPC HNRNPD HNRNPDL HNRNPL HNRNPR HNRNPU HPRT1 HSP90AB1 HSPA1A HSPA1B HSPA2 HSPA4 HSPA8 HSPA9 HSPE1 HSPH1 ILF3 IMPDH2 JMJD1C KANSL3 KARS1 KHDRBS1 KHSRP KLF7 KMT2A KPNB1 LDHB LIN54 LSM12 MAP4 MCRIP1 MKI67 MYH10 MYH9 NAA50 NACA NFRKB NOLC1 NONO NPM1 NPM3 NUCLEOLIN NUFIP2 NUP153 NUP214 NUP50 NUP54 NUP58 NUP62 NUP88 NUP98 OGT PABPC1 PABPC4 PAICS PCMT1 PEBP1 PFN1 PHC3 PHF12 PKM POM121C POU2F1 PPIA PPIB PPIF PPP1R12A PRDX1 PRDX2 PRRC1 PRRC2A PRRC2C PSMD2 PTBP1 QSER1 RACK1 RAD54L2 RAE1 RAN RANBP1 RBBP4 RBBP5 RBM14 RBM26 RBMX RING1 RNF2 RNMT RPA1 RPL10 RPL11 RPL12 RPL13 RPL17 RPL18A RPL21 RPL22 RPL23 RPL23A RPL24 RPL26 RPL27A RPL28 RPL29 RPL31 RPL34 RPL36A RPL36AL RPL37 RPL4 RPL5 RPL8 RPL9 RPLP2 RPS11 RPS12 RPS14 RPS16 RPS18 RPS19 RPS2 RPS20 RPS23 RPS6 RPS7 RRP1B RTCB RTRAF RUVBL1 RUVBL2 S100A7 S100A8 S100A9 SEC13 SEC23A SEC23B SEC23IP SEC24B SEC24C SEC31A SERBP1 SERPINB4 SETD1A SF1 SFPQ SMARCC1 SMARCC2 SNRPD2 SNRPD3 SP1 SPACA3 SRP14 SRP9 STMN1 STRAP SYNCRIP TAF8 TBL1XR1 TCERG1 TFG TPI1 TRIM21 TSLIG3A TSLIG3B TUBA1B TUBB4A TXN TXNDC12 UBAP2 UBAP2L UBP1 USP39 VEZF1 VIM WDR5 WNK1 WNK2 WNK3 YBX1 YEATS2 YLPM1 YTHDF1 YTHDF3 ZC3H10 ZFR ZNF207
Column: elife-91269-supp2.xlsx-Sheet1-Unnamed_1

Genes (2105): AAAS AAGAB AAMP AAR2 AARS1 AARS2 AATF ABCE1 ABCF1 ACAA2 ACADM ACAT1 ACAT2 ACBD3 ACIN1 ACLY ACOT1 ACOT2 ACOT7 ACOT9 ACTA1 ACTB ACTL6A ACTN1 ACTN2 ACTN4 ACTR3 ADA ADAR ADD1 ADGRL2 ADH5 ADK ADO ADRM1 ADSL ADSS2 AFDN AFTPH AGFG1 AHCY AHCYL1 AHNAK AHSA1 AIMP1 AIMP2 AIP AK2 AKAP11 AKAP12 AKAP8 AKAP8L AKAP9 AKR1A1 AKR1B1 AKR7A2 AKT1 ALDH18A1 ALDH1B1 ALDH5A1 ALDH6A1 ALDH9A1 ALDOC ALX4 AMOT AMPD2 ANAPC1 ANAPC7 ANGEL2 ANKHD1 ANKRD17 ANKRD26 ANKRD52 ANKRD54 ANKS1A ANLN ANP32B ANP32E ANXA11 ANXA2 ANXA6 ANXA7 AP2A1 AP2B1 AP3B1 AP3M1 APEH APEX1 API5 APIP APPL1 AQR ARCN1 ARF4 ARF5 ARFIP2 ARHGDIA ARHGEF1 ARHGEF2 ARID1A ARID2 ARID3A ARID3B ARID4B ARIH1 ARK2N ARL3 ARL6IP4 ARNT ARPC1A ARPC3 ARPC4 ARRB1 ARRB2 ASCC1 ASCC2 ASF1A ASF1B ASH2L ASMTL ASNS ASPH ASPSCR1 ATAD1 ATAD3A ATF1 ATF7 ATF7IP ATG2B ATG3 ATG4B ATG4C ATG7 ATIC ATOX1 ATP1B3 ATP2A1 ATP5MF ATP5PB ATP6V1A ATP6V1B1 ATP6V1B2 ATP6V1G1 ATP6V1H ATPAF1 ATRX ATXN10 ATXN2 ATXN2L ATXN7L3B AVEN BABAM1 BACC1 BAG1 BAG2 BAG3 BAG4 BAG5 BAIAP2L1 BANP BAX BBX BCAS2 BCAT1 BCCIP BCL10 BCL7A BCL9 BCLAF1 BCOR BEND3 BID BIRC6 BLMH BLOC1S3 BLOC1S5 BLVRA BOD1L1 BOLA2 BOLA2B BOP1 BPNT1 BPTF BRAT1 BRD2 BRD4 BRD7 BRD8 BRIX1 BSDC1 BSG BUB1B BUB3 BUD31 C11orf96 C17orf75 C1QBP C1orf122 C1orf174 C1orf35 C1orf50 C1orf52 C2CD5 C5orf22 C5orf24 CA8 CACYBP CAD CALD1 CAMK1D CAMK2B CAMKK1 CAMKK2 CAND1 CANX CAP1 CAPN2 CAPNS1 CAPRIN1 CAPZA1 CAPZA2 CAPZB CARHSP1 CARM1 CARMIL2 CARS1 CASC3 CASP3 CAST CBL CBX1 CBX3 CBX5 CC2D1A CCAR1 CCAR2 CCDC117 CCDC12 CCDC25 CCDC28A CCDC6 CCDC85C CCDC86 CCDC9 CCDC97 CCM2 CCNB1 CCNK CCS CCT2 CCT4 CCT6A CCT7 CCT8 CD2AP CD81 CD99 CD99L2 CDC123 CDC27 CDC37 CDC37L1 CDC42 CDC42EP1 CDC5L CDC73 CDCA2 CDK11A CDK12 CDK4 CDK5RAP2 CDKN2AIP CDR2 CDR2L CELF1 CENPF CENPK CENPV CEP112 CEP170 CEP350 CEP43 CEP44 CEP78 CEP85 CEP97 CFL1 CFL2 CGGBP1 CHAC2 CHAF1A CHAMP1 CHCHD4 CHD4 CHEK2 CHLSN CHML CHMP5 CHORDC1 CHRAC1 CHTOP CIAO1 CIAPIN1 CIC CIP2A CISD2 CIZ1 CKAP2 CKAP5 CLASP1 CLASP2 CLEC16A CLIC1 CLIC4 CLINT1 CLNS1A CLPB CLTC CLUH CMBL CMPK1 CNBP CNN2 CNN3 CNOT1 CNOT10 CNOT12 CNOT2 CNOT4 CNTRL COIL COMT COPA COPB1 COPB2 COPG1 COPRS COPS2 COPS3 COPS5 COPS6 COPS7A COPS7B COPZ1 COQ3 CORO1C CORO7 CPNE1 CPNE3 CPNE4 CPOX CPPED1 CPSF2 CPSF3 CPSF7 CPVL CREB1 CREBBP CRKL CRLF3 CRMP1 CRTC1 CRTC2 CS CSDE1 CSE1L CSK CSNK2A1 CSNK2A3 CSRP2 CSTB CSTF1 CSTF2 CSTF2T CSTF3 CTBP2 CTNND1 CTPS1 CTTN CTTNBP2NL CTU2 CUL2 CUL3 CUL4A CUL4B CWC22 CWF19L1 CXorf38 CYB5R3 CYC1 CYFIP2 CZIB DAB2 DAG1 DARS1 DARS2 DAXX DBN1 DBNL DBR1 DCD DCP1A DCP1B DCPH1 DCPS DCTD DCTN2 DCTPP1 DCXR DDB1 DDHD1 DDI2 DDT DDTL DDX1 DDX17 DDX18 DDX19A DDX19B DDX20 DDX21 DDX23 DDX39A DDX39B DDX3X DDX41 DDX42 DDX46 DEK DENR DFFA DGCR8 DHX15 DHX16 DHX29 DHX9 DIAPH1 DICER1 DIDO1 DIS3 DIS3L2 DLAT DLD DLST DNAAF2 DNAJA1 DNAJB1 DNAJC7 DNAJC9 DNM1L DNMT1 DNTTIP2 DOHH DOP1A DPCD DPP3 DPYS DPYSL2 DPYSL3 DR1 DRG1 DRG2 DSN1 DSP DSTN DUS3L DUSP3 DUT DVL2 DYNC1H1 DYNC1I2 DYNC1LI1 DYNC1LI2 DYNLL1 DYRK1A E2F4 EBNA1BP2 ECD ECHDC1 ECHS1 ECI1 ECI2 ECPAS EDC3 EDC4 EEF1A2 EEF1G EEF2 EEF2K EFHD1 EFHD2 EFL1 EFTUD2 EGLN1 EHMT1 EIF1AD EIF1B EIF2A EIF2AK2 EIF2B1 EIF2B3 EIF2B4 EIF2S1 EIF2S3 EIF3A EIF3B EIF3C EIF3CL EIF3E EIF3F EIF3G EIF3H EIF3I EIF3K EIF3L EIF3M EIF4A1 EIF4A3 EIF4B EIF4E1B EIF4EBP1 EIF4EBP2 EIF4G1 EIF4G2 EIF4G3 EIF4H EIF5 EIF5A EIF5B EIF6 ELAC2 ELAVL1 ELAVL2 ELF2 ELOB ELP1 ELP2 ELP3 ELP4 EMC2 EML4 EMSY ENAH ENPP1 ENTR1 EP300 EP400 EPB41L2 EPC1 EPPK1 EPRS1 EPS15 ERCC6L ERLIN2 ERO1A ERP29 ERP44 ERVK3-1 ESD ESYT1 ETF1 ETFA ETFB EWSR1 EXOSC1 EXOSC10 EXOSC3 EXOSC4 EXOSC5 EXOSC6 EXOSC7 EYA3 EYA4 FADD FAF1 FAM114A1 FAM117B FAM120A FAM193A FAM193B FASN FASTKD4 FAU FBL FBXO30 FDXR FER FH FHIP2A FHL1 FIGNL1 FIP1L1 FKBP10 FKBP15 FKBP3 FKBP5 FLAD1 FLNA FLNB FLNC FLYWCH2 FMR1 FN3KRP FNBP4 FOXC1 FOXC2 FOXK1 FOXK2 FOXO1 FOXO3 FOXO6 FOXP1 FOXP4 FRG1 FTSJ3 FUBP1 FUBP3 FUS FXR1 FXR2 FYCO1 G3BP1 G6PD GAB1 GABPA GAK GALK1 GANAB GAPVD1 GARS1 GART GATAD2A GATAD2B GCFC2 GCLM GCN1 GDI1 GEMIN2 GEMIN4 GEMIN5 GEMIN6 GFER GFM2 GFPT1 GGA1 GGA2 GGA3 GGCT GIGYF1 GIGYF2 GINS3 GINS4 GLCCI1 GLI2 GLMN GLO1 GLOD4 GLRX3 GLRX5 GLS GLUL GMEB2 GMPR2 GMPS GNA13 GNAS GNB1 GNB1L GNB2 GNL1 GNL3 GNS GOLGA2 GOLGA4 GOPC GORASP2 GPATCH1 GPATCH4 GPBP1L1 GPD2 GPKOW GPN3 GPS1 GRHPR GRPEL2 GRSF1 GRWD1 GSE1 GSPT1 GSR GSTM3 GSTO1 GSTP1 GTF2A1 GTF2F1 GTF2H1 GTF2I GTF3C4 GTPBP1 GTPBP3 GTPBP4 GTSE1 GYG1 H1-10 H2AC11 H2AC13 H2AC15 H2AC16 H2AC17 H2BC13 H2BC21 H3-3A H3-3B H3-4 H3-5 H3C1 H3C10 H3C11 H3C12 H3C13 H3C14 H3C15 H3C2 H3C3 H3C4 H3C6 H3C7 H3C8 H4C1 H4C11 H4C12 H4C13 H4C14 H4C15 H4C2 H4C3 H4C4 H4C5 H4C6 H4C8 H4C9 HADHB HARS1 HARS2 HAT1 HAUS6 HAUS7 HCCS HCFC1 HDAC1 HDAC2 HDAC6 HDGF HDGFL2 HDGFL3 HDHD2 HDHD5 HDLBP HEATR1 HEATR3 HEATR6 HECTD1 HELLS HEXIM1 HGH1 HGS HINT3 HIVEP1 HK2 HMCES HMGB1 HMGB2 HMGB3 HMMR HMOX2 HNRNPA0 HNRNPA1L2 HNRNPA3 HNRNPAB HNRNPC HNRNPDL HNRNPF HNRNPH1 HNRNPH2 HNRNPH3 HNRNPK HNRNPLL HNRNPM HNRNPUL1 HNRNPUL2 HOMER1 HOOK3 HOXA10 HOXA5 HOXC10 HOXD13 HP1BP3 HPRT1 HPS5 HRNR HS1BP3 HSD17B10 HSDL2 HSP90AA1 HSP90AB1 HSP90B1 HSPA14 HSPA4L HSPA9 HSPB1 HSPBP1 HSPH1 HTATSF1 HTT HUWE1 HYOU1 IAH1 IARS1 IARS2 IBA57 ICE1 ID4 IDH1 IDH2 IDH3A IDH3B IFIT5 IGBP1 IGF2BP1 IGF2BP2 IGF2BP3 IK IKBKG ILF3 ILKAP IMMT IMPDH1 IMPDH2 INA INF2 INPPL1 INTS14 INTS3 IPO11 IPO4 IPO5 IPO7 IPO9 IQGAP1 IRAK1 IRF2BP1 IRF2BP2 IRF2BPL IRGQ IRS2 IRS4 ISOC1 ISYNA1 ITPA ITSN2 JCAD JMJD1C JMJD6 JMY JUN KANSL3 KAZN KCTD12 KDM3A KDM3B KDM5C KDM6A KEAP1 KHDRBS1 KHDRBS3 KHSRP KIF11 KIF15 KIF1A KIF1B KIF1C KIF20B KIF2A KIF2B KIF2C KIF4A KIF5B KLC1 KLC2 KLC4 KMT2A KMT2C KMT2D KNOP1 KPNA1 KPNA2 KPNA3 KPNA4 KPNA6 KPNB1 KRT17 KRT18 KRT75 KRT79 KRT8 KRT85 KTN1 L3HYPDH LAGE3 LAMP1 LAMP2 LANCL1 LANCL2 LAP3 LARP1 LARP1B LARP4 LARP4B LARP7 LARS1 LAS1L LASP1 LBR LCP1 LEO1 LGALS1 LGALS3BP LGMN LIG3 LIMA1 LIMD1 LIN37 LIN54 LIN7C LLGL1 LLPH LMNA LONP1 LPCAT1 LPP LRBA LRIF1 LRPPRC LRRC47 LRRFIP1 LSM14A LTA4H LTV1 LUC7L LUC7L2 LUZP1 LYAR LYPLA1 LYRM7 LZTS2 MACROD1 MAGED1 MAGOH MALT1 MAML1 MAP1B MAP1S MAP2K2 MAP3K4 MAP3K7 MAP4 MAP7D1 MAP7D3 MAPK9 MAPKAPK2 MAPRE1 MARCKS MASTL MAT2A MAT2B MATR3 MAU2 MAVS MBD3 MBNL1 MCCC2 MCM3AP MCM4 MCM5 MCM6 MCM7 MCMBP MCTS1 MDC1 ME2 MED1 MED15 MED29 MED30 MED4 MED9 MEF2A MEF2C MEF2D MEIS1 MEIS2 METAP1 METAP2 METTL13 METTL2B MEX3A MGA MICALL1 MIDEAS MIF MINDY3 MIS18A MKI67 MLLT6 MMAB MMS19 MOCS2 MON2 MPP4 MPST MRE11 MRGBP MRI1 MRM3 MRPL43 MRPL44 MRPL50 MRPS23 MRPS27 MRPS34 MRPS5 MRPS9 MRTFA MRTFB MRTO4 MSH2 MSH6 MSTO1 MTA1 MTAP MTCL2 MTFR1L MTHFD1L MTPN MTURN MXRA7 MYG1 MYH10 MYH11 MYH9 MYL6 MYO1B MYO6 N4BP1 NAA10 NAA15 NAA25 NAA50 NACC1 NAE1 NAF1 NAMPT NANS NAPB NAPG NARS1 NASP NAXE NBN NCAPD2 NCAPG NCAPH NCAPH2 NCBP1 NCDN NCKAP1 NCOA1 NCOA2 NCOA3 NCOA5 NCOA6 NCOR1 NCOR2 NDE1 NDRG1 NDRG3 NDUFAF4 NDUFS1 NDUFS3 NDUFS7 NDUFS8 NECAP2 NEDD1 NEFL NEFM NEK9 NELFE NES NFAT5 NFATC2IP NFATC3 NFATC4 NFKB1 NFKB2 NFRKB NFU1 NFYA NHEJ1 NHLRC2 NHP2 NIFK NIPSNAP1 NIT1 NKRF NME1 NME2 NMT1 NOAZFP NOL11 NOL6 NOL8 NONO NOP16 NOP2 NOP56 NOP58 NOSIP NPAT NPEPPS NPM1 NPM3 NR3C1 NR5A1 NRBF2 NRBP1 NRF1 NSF NSL1 NSRP1 NSUN2 NT5DC1 NTMT1 NTPCR NUBP1 NUDC NUDCD1 NUDCD3 NUDT1 NUDT11 NUFIP2 NUMA1 NUMB NUP133 NUP153 NUP155 NUP160 NUP205 NUP214 NUP35 NUP42 NUP50 NUP54 NUP58 NUP62 NUP85 NUP88 NUP93 NUP98 NUTF2 NVL OAT OCIAD1 OFD1 OGA OGDH OGFR OGT OLA1 OSBPL11 OTUB1 OTUD4 OTUD5 OTUD6B OTUD7B OTULIN OXR1 P4HA1 P4HB PABPC1 PABPC4 PAFAH1B1 PAFAH1B2 PAFAH1B3 PAICS PAIP1 PALLD PALS2 PAPOLA PAPSS1 PARD3 PARG PARK7 PARN PASK PATZ1 PAWR PAXX PBDC1 PBK PC PCBP1 PCK2 PCM1 PCMT1 PCNA PCNT PCYT1A PDCD2L PDCD4 PDCD6IP PDCL PDE12 PDE4DIP PDHA1 PDHB PDIA3 PDIA6 PDLIM1 PDLIM4 PDLIM5 PDLIM7 PDPK1 PDRG1 PDS5A PEAK1 PEBP1 PEF1 PELP1 PEPD PEX19 PFAS PFDN4 PFKP PFN1 PFN2 PGAM5 PGD PGLS PGM3 PGP PGRMC1 PHACTR4 PHAX PHB2 PHC1 PHC2 PHC3 PHF21A PHF3 PHGDH PHPT1 PHRF1 PI4KB PIAS1 PIAS2 PICALM PIN4 PIP4K2B PIP4K2C PITHD1 PITRM1 PKM PKN2 PKNOX1 PLAA PLD3 PLEC PLEKHA5 PLIN3 PLOD2 PLPBP PLS3 PLXND1 PM20D2 PMF1 PML PMM2 PMPCB PNN PNO1 PNP PNPO POGZ POLA2 POLD1 POLDIP3 POLR1C POLR1F POLR1H POLR2B POLR3A POM121 POM121C POU2F1 POU2F2 POU2F3 POU3F2 PPA1 PPAT PPCDC PPFIA1 PPIA PPIB PPIG PPIL4 PPM1A PPM1E PPM1G PPME1 PPP1CA PPP1CB PPP1CC PPP1R12A PPP1R14B PPP1R18 PPP1R2B PPP2CA PPP2CB PPP2R1A PPP2R1B PPP2R2A PPP2R2B PPP2R2D PPP2R5D PPP4R1 PPP4R2 PPP5C PPP6C PPP6R1 PPP6R3 PRDX2 PRDX3 PRDX4 PRDX5 PRDX6 PREP PRKAA2 PRKAR1A PRKAR2A PRKCSH PRKDC PRKRA PRMT1 PRMT3 PRMT5 PROSER1 PRPF19 PRPF40A PRPF8 PRPH PRPS1 PRPSAP1 PRPSAP2 PRRC2A PRRC2B PRRC2C PRUNE1 PSAT1 PSIP1 PSMA1 PSMA2 PSMA3 PSMA4 PSMA5 PSMA6 PSMA7 PSMB1 PSMB2 PSMB3 PSMB4 PSMB6 PSMC2 PSMC3 PSMC4 PSMC5 PSMC6 PSMD10 PSMD11 PSMD12 PSMD13 PSMD14 PSMD2 PSMD3 PSMD9 PSME1 PSME2 PSME3 PSME3IP1 PSMF1 PSMG1 PSMG3 PSPC1 PTBP1 PTER PTGES3 PTGR2 PTOV1 PTPN11 PTPN12 PTPN23 PUF60 PUM1 PUM2 PURA PURB PUS7 PWP1 PYCR1 PYCR2 PYGB QARS1 QKI QRICH1 QSER1 QTRT2 R3HCC1 R3HCC1L R3HDM1 R3HDM2 RAB11FIP1 RAB1B RAB21 RAB3GAP1 RAB3GAP2 RAB3IP RAB5C RAB6A RABEP2 RABGAP1 RABGGTA RABL6 RACK1 RAD18 RAD23B RAD50 RAD51AP1 RAD54L2 RAE1 RAI1 RAI14 RANBP1 RANBP10 RANBP2 RANBP3 RANBP6 RANBP9 RANGAP1 RAP1A RAP1GDS1 RARS1 RAVER1 RBBP4 RBBP5 RBBP6 RBBP7 RBM12 RBM12B RBM14 RBM15 RBM17 RBM19 RBM20 RBM25 RBM26 RBM27 RBM28 RBM4 RBM42 RBM4B RBMS1 RBMS3 RBMXL1 RC3H2 RCC1 RCC2 RCOR1 RDX RECQL REL RELA RELCH REPS1 REXO2 RFC2 RFC3 RFC4 RFC5 RFK RFX5 RGPD1 RGPD5 RGPD6 RGPD8 RHOA RIC8A RIF1 RILPL1 RING1 RIPK1 RIPK2 RNF113A RNF14 RNF169 RNF2 RNF20 RNF214 RNF25 RNF40 RNF7 RNH1 RNMT RNPC3 RNPEP RO60 ROCK2 RPA1 RPAP1 RPAP3 RPF2 RPIA RPL10 RPL13A RPL14 RPL18A RPL19 RPL21 RPL22 RPL22L1 RPL23 RPL27A RPL34 RPL35A RPL36A RPL37A RPL38 RPL4 RPL5 RPL7 RPL9 RPLP1 RPN1 RPRD1A RPRD2 RPS12 RPS15A RPS18 RPS2 RPS20 RPS23 RPS27A RPS3A RPS6KA1 RPS6KA5 RPS9 RRAGC RRAGD RRBP1 RRM1 RRP1 RRP12 RRP15 RRP1B RRP8 RRS1 RSBN1L RSL1D1 RTCA RTF1 RTRAF RUFY3 RUVBL1 S100A10 S100A11 SAE1 SAFB SAFB2 SALL2 SAMD4B SAMHD1 SAP130 SAP30BP SARS1 SARS2 SART1 SASS6 SBDS SCAF1 SCAF11 SCAF4 SCAF8 SCCPDH SCFD1 SCLT1 SCLY SCML2 SCRIB SCRN1 SCYL2 SDCBP SDE2 SDHA SDHB SEC16A SEC22B SEC23A SEC23B SEC23IP SEC24A SEC24B SEC24C SEC24D SEC31A SEC61B SELENBP1 SENP6 SEPTIN11 SEPTIN2 SEPTIN7 SEPTIN8 SEPTIN9 SERBP1 SERGEF SERPINB6 SERPINH1 SETD1A SETD2 SETD7 SETDB1 SF1 SF3A1 SF3A2 SF3A3 SF3B1 SF3B3 SF3B4 SF3B6 SFPQ SFSWAP SGPL1 SGTA SGTB SH3D19 SH3GL1 SH3GLB1 SH3GLB2 SH3RF1 SHC1 SHTN1 SIL1 SIMC1 SIN3A SIRAL1 SIRAL2 SIRT1 SIX4 SKA3 SKIC2 SKP1 SLAIN1 SLAIN2 SLBP SLC1A5 SLC25A1 SLC25A31 SLC25A6 SLC3A2 SLC4A1AP SLIRP SLK SMAD2 SMAD4 SMAP1 SMAP2 SMARCA4 SMARCAD1 SMARCC1 SMARCC2 SMC1A SMC2 SMC3 SMCHD1 SMN1 SMN2 SMYD5 SNAP91 SNAPIN SND1 SNRNP200 SNRPA1 SNRPD2 SNRPD3 SNRPF SNW1 SNX1 SNX12 SNX2 SNX27 SNX5 SNX6 SNX9 SON SORD SP1 SP100 SPAG5 SPAG7 SPATS2 SPEN SPINDOC SRCAP SREK1 SRF SRGAP2 SRM SRP14 SRP19 SRP54 SRP68 SRP9 SRPK1 SRRM1 SRRM2 SRSF1 SRSF10 SRSF11 SRSF12 SRSF3 SRSF4 SRSF5 SRSF6 SRSF9 SS18 SSB SSBP2 SSBP3 SSBP4 SSRP1 STAG2 STAM STAM2 STAMBP STAT1 STAT3 STAU1 STAU2 STIP1 STK24 STK26 STK3 STK33 STK39 STOM STOML2 STRAP STRBP STRN4 STUB1 STX12 STX5 STXBP4 SUCLG1 SUGP1 SUGP2 SUGT1 SUPT16H SUPT20H SUPT5H SUPT6H SUPT7L SUPV3L1 SVIL SYAP1 SYNCRIP SYNRG TAB1 TAB2 TAB3 TACC3 TACO1 TAF10 TAF15 TAF4 TAF6 TAF9 TAF9B TAGLN2 TALDO1 TANK TARBP2 TARDBP TARS1 TARS2 TASOR2 TBC1D13 TBCA TBCB TBCD TBCE TBCEL TBL2 TBL3 TCEA1 TCEA2 TCEAL3 TCERG1 TCOF1 TCP1 TDP2 TEPSIN TERF2IP TES TFAM TFAP4 TFCP2 TFG THOC1 THOC3 THOP1 THRAP3 THUMPD1 THUMPD3 TIA1 TIAL1 TIGAR TIMM50 TIPRL TK1 TKT TLE3 TLN1 TMA16 TMEM109 TMF1 TMOD3 TMPO TNC TNPO1 TNPO2 TNRC6A TNRC6B TNRC6C TOMM34 TOMM40 TOP2A TOP2B TOPBP1 TOR1AIP2 TOX TOX2 TOX3 TOX4 TP53 TP53BP1 TP53BP2 TP53RK TPI1 TPM1 TPM2 TPM3 TPM4 TPP2 TPX2 TRA2B TRAP1 TRAPPC13 TRIM24 TRIM25 TRIM28 TRIM33 TRIP13 TRIP6 TRMT1 TRMT10C TRMT112 TRMT2A TRMT61A TROAP TRUB1 TSC1 TSC22D2 TSG101 TSLIG2 TSLIG3A TSLIG3B TSN TSR2 TTC1 TTC27 TTC33 TTC4 TTC5 TTK TTLL12 TUBA1B TUBA1C TUBAL3 TUBG1 TUT4 TXLNA TXLNG TXN TXNDC5 TXNL1 TXNRD1 TYMS U2AF1 U2AF2 U2SURP UAP1 UBA1 UBA2 UBA3 UBA6 UBAC1 UBAP1 UBAP2 UBAP2L UBC UBE2D3 UBE2I UBE2L3 UBE2M UBE2N UBE2O UBE2Q1 UBE2V1 UBE3A UBE4A UBE4B UBFD1 UBLCP1 UBN2 UBP1 UBQLN1 UBQLN2 UBR4 UBR5 UBR7 UBTF UBXN1 UBXN4 UBXN7 UCHL1 UCK2 UCKL1 UFC1 UGDH UHRF1 UNC45A UNK UPF1 UPF3B UPRT UQCRC1 URI1 USO1 USP10 USP11 USP15 USP19 USP22 USP24 USP28 USP4 USP47 USP48 USP5 USP7 UTP14A VAC14 VAMP3 VAPA VAPB VASP VBP1 VCP VDAC2 VDAC3 VIM VPS18 VPS26B VPS35 VPS37A VPS37B VPS4A VRK1 VRK3 VTA1 WAC WAPL WARS1 WASF1 WASF2 WASHC2C WASL WDCP WDHD1 WDR1 WDR12 WDR18 WDR26 WDR36 WDR43 WDR44 WDR47 WDR55 WDR6 WDR62 WDR73 WDR77 WIPI2 WIZ WNK1 WNK4 WRAP53 WRN WRNIP1 WTAP WWC2 XIAP XPNPEP1 XPO1 XPO5 XPOT XRCC5 XRN2 YAE1 YARS1 YARS2 YEATS2 YEATS4 YLPM1 YRDC YTHDC2 YTHDF1 YTHDF2 YTHDF3 YWHAB YWHAG YWHAH YWHAQ YWHAZ ZBBX ZC3H11A ZC3H13 ZC3H14 ZC3H15 ZC3H18 ZC3H4 ZC3H7B ZC3H8 ZC3HAV1 ZC3HAV1L ZCCHC8 ZDBF2 ZEB1 ZFAND2B ZFP36L2 ZFP64 ZFP91 ZFR ZFYVE16 ZFYVE9 ZGPAT ZHX1 ZHX2 ZHX3 ZIC4 ZMIZ1 ZMIZ2 ZMYM4 ZMYM6 ZMYND8 ZNF143 ZNF185 ZNF207 ZNF281 ZNF318 ZNF326 ZNF346 ZNF384 ZNF503 ZNF507 ZNF529 ZNF546 ZNF583 ZNF598 ZNF609 ZNF638 ZNG1F ZNRD2 ZRANB2 ZW10 ZYX ZZZ3
Column: elife-91269-supp2.xlsx-Sheet1-Unnamed_3

Genes (48): ANKHD1 ANKRD17 ASH2L ATXN2 ATXN2L BCLAF1 C1QBP DDX1 EMSY G3BP1 HCFC1 KANSL3 KMT2A LIN54 MYH9 NFRKB NUFIP2 NUP153 NUP214 NUP50 NUP54 NUP58 NUP62 NUP88 NUP98 OGT PABPC1 PABPC4 POM121C PPP1R12A PRRC2A RBM26 RING1 RNF2 RUVBL1 SEC23A SEC23B SEC23IP SEC24B SF1 SMARCC2 SYNCRIP TFG TSLIG3A UBAP2 UBAP2L YTHDF1 YTHDF3
Column: elife-91269-supp3.xlsx-Sheet1-Unnamed_2

Paper: PMC11018347
